Source: Rummagene, which extracts columns of genes from supplementary tables. Genes are given as human symbols even where the study used another organism, and not in the table's order.

Genes (6): MAP2, RET, GFAP, GAP43, TUBB3, NES
Column: 41598_2023_Article_49740.nxml--Gene
Caption: Biolabs, Ipswich, MA, USA, and the total RNA concentration was determined using a NanoDrop ND-**1**  List of qRT-PCR primersNESTUBB3MAP2GAP43RETGFAPS100ββ-actin

Paper: PMC10754844
